Source: Rummagene, which extracts columns of genes from supplementary tables. Genes are given as human symbols even where the study used another organism, and not in the table's order.

Genes (65): ACVR2A, ADAMTS19, ADH1B, ALB, APOB, ARID1A, ARID2, ARPC1A, AXIN1, BAP1, BLVRA, BRD7, C3, CACNA1E, CDKN1A, CDKN2A, CELA1, CELF1, COL11A1, CTNNB1, CYP11B2, CYP2D6, CYP2E1, DYRK1A, EHD3, ERBB4, HNF1A, HNF4A, HNRNPA2B1, HP, IL6ST, IRF2, KCNIP1, KCNJ12, KEAP1, KRAS, KRTAP4-11, LRIT1, MACC1, MCTP1, NBEA, NFE2L2, NOX3, NUFIP1, ODF1, OTOP1, PHF10, PKHD1L1, PTEN, PTPN3, RB1, RHBDD3, RPL22, RPS6KA3, SELENOW, SELPLG, SETD2, SLC30A1, TCF7L2, TF, TMEM33, TP53, TSC1, TSC2, VAV3
Column: ncomms14565-s3.xlsx-Sheet1-gene
Caption: Supplementary Data 2Significantly mutated driver genes

Paper: PMC5333358
